Paper: PMC6207563
Gene lists read by software from the paper's tables and supplementary files (Rummagene). Names were converted to human gene symbols, whatever the organism studied; row order is not kept.

Column: 41419_2018_1143_MOESM3_ESM.docx-0-Human
Caption: pairs used in PCR reactions are listed in the table reported in Supplementary Table **S1**  Table S1
Genes (11): CCL2, CCL20, CX3CL1, CXCL1, CXCL2, CXCL8, DEFB4A, GAPDH, IL36RN, IL38, IL6
